Gene lists read by software from the paper's tables and supplementary files (Rummagene). Names were converted to human gene symbols, whatever the organism studied; row order is not kept.

Genes (8): ERCC2, ERCC5, ERCC3, DDB1, XPA, XPC, ERCC1, ERCC4
Column: v1.xml-Table_2-NERProtein

Genes (7): ERCC3, ERCC1, ERCC5, DDB1, ERCC4, ERCC2, XPA
Column: v1.xml-Table_3-Proteins

Paper: PMC5930125
